Paper: PMC8579660
Gene lists read by software from the paper's tables and supplementary files (Rummagene). Names were converted to human gene symbols, whatever the organism studied; row order is not kept.

Column: 40478_2021_Article_1284.nxml--Gene
Caption: next performed a differential expression analysis excluding genes with very low expression levels. Altogether **2**  Overview of the selected differentially expressed genes between the cell-lineage based groups of PitNETsZBTB49RALGAPA2NNATCACNA2DSLC39A8 (ZIP8)ELNKRT8RASA4FKBP10*SLC44A3ASAP2IGSF1*ERRFI1USP53CIB2SERPINF1TAC4FAIM2IDH1*
Genes (15): ASAP2 CACNA2D2 CIB2 ELN ERRFI1 FAIM2 KRT8 NNAT RALGAPA2 RASA4 SERPINF1 SLC44A3 TAC4 USP53 ZBTB49

Column: 40478_2021_1284_MOESM2_ESM.xlsx-Table_S2-Supplementary_table_2_Antibodies_used_for_IHC
Caption: the results are summarized in Table 1 with detailed case information in Additional file **2**  Additional file 2. Supplementary tables 1-10 (S1-10). Table S1: Background PitNET cohort; Table S2: Antibodies used for IHC; Table S3: Expression levels (TPM) of all genes in all cases; Table S4: Expression levels of pituitary transcription factors and hormones accross all cases; Table S5: Differentially expressed genes between non-functioning (NF-PitNETs) and functioning PitNETs (F-PitNETs); Table S6: Genes with significant correlation to pituitary transcription factors and hormones; Table S7: Differentially expressed genes between TF classes of PitNETs; Table S8: Expression levels in TF classes of the 50 genes with highest expression levels in PitNETs; Table S9: Significantly correlated genes with tumor size; Table S10: Differentially expressed genes related to gender or invasiveness
Genes (11): ACSL1 BRD2 FKBP10 IDH1 IGSF1 IKBIP PLOD1 POMC PRL SF1 TBX19

Column: 40478_2021_1284_MOESM2_ESM.xlsx-Table_S4-Supplementary_table_4_Expression_levels_of_pituitary_transcription_factors_and_hormones_accross_all_cases
Genes (6): BRD2 PLOD1 POMC PRL SF1 TBX19

Column: 40478_2021_1284_MOESM2_ESM.xlsx-Table_S5-Supplementary_table_5_Differentially_expressed_genes_between_non-functioning_NF-PitNETs_and_functioning_PitNETs_F-PitNETs
Genes (343): ABCA2 ABCA3 ABHD14A ACE ACER3 ACO2 ACTR3B ADAM22 ADCY5 AHDC1 AIM2 AKNA ALDH1A1 ALDH2 AMIGO1 ANKRD6 AP1S2 APOL1 APOL4 ARG2 ARHGEF2 ASAP2 ASS1 ASTN2 ATP1A3 ATP2B1 B2M B4GALT1 BAD BEND5 BTG1 BTN3A1 BTN3A2 BTN3A3 C11orf24 C1GALT1C1 C21orf58 C4A CA11 CAB39L CADM3 CALY CAPN3 CASP7 CCDC69 CCN2 CCP110 CCSAP CD58 CD83 CD99 CDK1 CDK18 CDKN1A CEP126 CEP85L CFAP91 CGA CIB1 CIB2 CLN6 CLU COG6 CRIP2 CRYZ CSRP1 CSRP2 CTNNA2 CTNNAL1 CTSH CXXC4 CYP27A1 DBI DDX39B DEPP1 DIAPH1 DIPK1A DMKN DMTN DPY19L3 DPYD DUSP15 EAF2 EFR3B ELN ELOVL7 EME2 EMP2 ENAH ENO2 EPB41L4B EPHA10 EPS8 ERN1 ERRFI1 ETNK2 ETS2 ETV5 FAAH FADS1 FADS2 FAIM2 FAM114A1 FAM174B FAM217B FAM241A FASN FBLN7 FBXL16 FBXO2 FBXO32 FCGRT FGGY FKBP10 FKBP11 FKBP14 FLOT2 FOXK1 FRMD4B FXYD5 G6PD GARNL3 GH1 GLCE GLUL GNB3 GPC1 GPR176 GPR61 GRINA GRK4 GSDMB GSTM2 GSTM4 H2AC6 H2BC21 H4C15 HBB HEXD HIPK2 HLA-B HPCAL1 HTATIP2 HTATSF1 ICAM2 IDH1 IFI16 IFI30 IFI44 IFITM1 IGSF1 IGSF8 IKBIP INPP5F INPP5J ITGA6 ITGB1 ITPRID2 JAG1 KIAA0040 KIAA0513 KIF1A KIF1B KIF5C KLHDC8B KREMEN1 LARGE1 LCN12 LGALSL LHFPL6 LRIF1 LRRN3 LY96 MANEA MAP3K20 MAP3K4 MAP3K5 MAPK12 MAPK13 MAPK8IP1 MAZ MCU MDK MEF2C METTL1 MGAT4B MPP2 MSN MTUS1 MYO15A NAT14 NCAPG2 NCDN NCOA7 NHERF1 NIM1K NLRC5 NME3 NME4 NNAT NPNT NPR2 NR3C2 NR4A1 NR5A1 NREP ODC1 OLFM1 ORMDL3 OSBPL7 PCBP3 PCBP4 PCSK1N PDE5A PEDS1 PEG10 PELI1 PGAP6 PIGQ PIGW PKDCC PLEKHH1 PLIN2 PLOD2 PLPP3 PMP22 POMC POMGNT2 POU1F1 PPP1R3D PRDM10 PRKCH PRL PRRT3 PRUNE2 PTK2B PTMS QPRT RAB27A RAB34 RABAC1 RABEP2 RALB RALGAPA2 RAMP3 RAPGEF5 RASA4 RASA4B RBBP8 RBP1 RCAN1 RCN1 RDH10 REXO2 RFTN1 RGS11 RPP40 S100A6 S1PR3 SCD SCD5 SCN3B SEC23A SEMA4G SEPTIN5 SERPINF1 SH2D6 SH3GLB2 SKAP2 SLC12A4 SLC12A5 SLC17A5 SLC20A2 SLC23A2 SLC2A4RG SLC31A1 SLC39A8 SLC44A3 SMARCD3 SMC4 SMIM14 SMPDL3A SMYD2 SP100 SP110 SPSB2 SRCIN1 SREBF1 SREBF2 SRPRB SRRM2 SSX2IP STAC3 STRIP2 STX3 SULF2 SVOP SYNE4 TAC4 TAF13 TAGLN3 TAMALIN TAP1 TBC1D30 TCN2 TGM2 THBS4 THRB THY1 TIPARP TLE1 TLE5 TM7SF2 TMEM132A TMEM178A TMEM229B TMSB4X TNFRSF10B TRAIP TRIM3 TRIOBP TRNP1 TSHB TSLIG3A TSPAN33 TSPOAP1 TTC39C TTLL12 TUBA1C TUBB6 TXNDC16 USP13 USP35 UTRN VARS1 WASF1 WIPI1 WNT5B ZBTB49 ZC3H8 ZNF57 ZNF667 ZSCAN31

Column: 40478_2021_1284_MOESM2_ESM.xlsx-Table_S5-Unnamed_1
Genes (344): ABCA2 ABCA3 ABHD14A ACE ACER3 ACO2 ACTR3B ADAM22 ADCY5 AHDC1 AIM2 AKNA ALDH1A1 ALDH2 AMIGO1 ANKRD6 AP1S2 APOL1 APOL4 ARG2 ARHGEF2 ASAP2 ASS1 ASTN2 ATP1A3 ATP2B1 B2M B4GALT1 BAD BEND5 BTG1 BTN3A1 BTN3A2 BTN3A3 C11orf24 C1GALT1C1 C21orf58 C4A CA11 CAB39L CADM3 CALY CAPN3 CASP7 CCDC69 CCN2 CCP110 CCSAP CD58 CD83 CD99 CDK1 CDK18 CDKN1A CEP126 CEP85L CFAP91 CGA CIB1 CIB2 CLN6 CLU COG6 CRIP2 CRYZ CSRP1 CSRP2 CTNNA2 CTNNAL1 CTSH CXXC4 CYP27A1 DBI DDX39B DEPP1 DIAPH1 DIPK1A DMKN DMTN DPY19L3 DPYD DUSP15 EAF2 EFR3B ELN ELOVL7 EME2 EMP2 ENAH ENO2 EPB41L4B EPHA10 EPS8 ERN1 ERRFI1 ETNK2 ETS2 ETV5 FAAH FADS1 FADS2 FAIM2 FAM114A1 FAM174B FAM217B FAM241A FASN FBLN7 FBXL16 FBXO2 FBXO32 FCGRT FGGY FKBP10 FKBP11 FKBP14 FLOT2 FOXK1 FRMD4B FXYD5 G6PD GARNL3 GLCE GLUL GNB3 GPC1 GPR176 GPR61 GRINA GRK4 GSDMB GSTM2 GSTM4 H2AC6 H2BC21 H4C15 HBB HEXD HIPK2 HLA-B HPCAL1 HTATIP2 HTATSF1 ICAM2 IDH1 IFI16 IFI30 IFI44 IFITM1 IGSF1 IGSF8 IKBIP INPP5F INPP5J ITGA6 ITGB1 ITPRID2 JAG1 KIAA0040 KIAA0513 KIF1A KIF1B KIF5C KLHDC8B KREMEN1 LARGE1 LCN12 LGALSL LHFPL6 LRIF1 LRRN3 LY96 MANEA MAP3K20 MAP3K4 MAP3K5 MAPK12 MAPK13 MAPK8IP1 MAZ MCU MDK MEF2C METTL1 MGAT4B MPP2 MSN MT-CO2 MT-ND5 MTUS1 MYO15A NAT14 NBL1 NCAPG2 NCDN NCOA7 NHERF1 NIM1K NLRC5 NME3 NME4 NNAT NPNT NPR2 NR3C2 NR4A1 NR5A1 NREP ODC1 OLFM1 ORMDL3 OSBPL7 PCBP3 PCBP4 PCSK1N PDE5A PEDS1 PEG10 PELI1 PGAP6 PIGQ PIGW PKDCC PLEKHH1 PLIN2 PLOD2 PLPP3 PMP22 POMC POMGNT2 POU1F1 PPP1R3D PRDM10 PRKCH PRL PRRT3 PRUNE2 PTK2B PTMS QPRT RAB27A RAB34 RABAC1 RABEP2 RALB RALGAPA2 RAMP3 RAPGEF5 RASA4 RASA4B RBBP8 RBP1 RCAN1 RCN1 RDH10 REXO2 RFTN1 RGS11 RPP40 S100A6 S1PR3 SCD SCD5 SCN3B SEC23A SEMA4G SEPTIN5 SERPINF1 SH2D6 SH3GLB2 SKAP2 SLC12A4 SLC12A5 SLC17A5 SLC20A2 SLC23A2 SLC2A4RG SLC31A1 SLC39A8 SLC44A3 SMARCD3 SMC4 SMIM14 SMPDL3A SMYD2 SP100 SP110 SPSB2 SRCIN1 SREBF1 SREBF2 SRPRB SRRM2 SSX2IP STAC3 STRIP2 STX3 SULF2 SVOP SYNE4 TAC4 TAF13 TAGLN3 TAMALIN TAP1 TBC1D30 TCN2 TGM2 THBS4 THRB THY1 TIPARP TLE1 TLE5 TM7SF2 TMEM132A TMEM178A TMEM229B TMSB4X TNFRSF10B TRAIP TRIM3 TRIOBP TRNP1 TSLIG3A TSPAN33 TSPOAP1 TTC39C TTLL12 TUBA1C TUBB6 TXNDC16 USP13 USP35 UTRN VARS1 WASF1 WIPI1 WNT5B ZBTB49 ZC3H8 ZNF57 ZNF667 ZSCAN31

Column: 40478_2021_1284_MOESM2_ESM.xlsx-Table_S6-Unnamed_1
Genes (132): ACBD4 ACSL1 AHCYL1 AKIRIN1 ALKBH2 ANKIB1 AOPEP ARHGEF11 ARHGEF4 ARL4A ATP2B1 BBS9 BCAP31 BCL9 BET1 BLTP1 BLZF1 BORCS7 BTRC C1GALT1C1 C1QBP CALY CHMP2B CLTCL1 CNIH1 CNTN1 COPB2 COPG1 CSTF2T CSTPP1 CTDSPL CYP20A1 DCAF10 DDX39A DIAPH1 DPF2 ECD ECHS1 ELAPOR2 EPB41L1 FAAH FASTKD3 FGFR1 FKBP14 FOXP4 FTSJ1 FYTTD1 GADD45B GIT2 GM2A GMNN GOLPH3 GPX3 GSTP1 GXYLT1 HARS1 IFT80 IGSF1 IKBIP IMPDH1 IQGAP1 IQSEC1 KLF9 KLHL42 LGR4 LIMS1 LIN54 LMAN1 MAPRE1 MBNL1 MCTS1 MR1 MTRFR MYO19 NBL1 NMRK1 NNAT NNT NRBP1 NREP OGDHL ORMDL3 PDE8A PEDS1 PKM PPP1R15B PPP1R3D PPP2R1A PSMC5 RECQL RILPL1 RPE RWDD1 SAP30L SAT2 SAXO6 SELENOS SEPTIN5 SF1 SFT2D2 SLC44A3 SMARCD3 SOS1 SSBP2 SUGT1 SYNE2 SYTL2 TAF7 TANK TBX19 TDRD3 TGOLN2 TLE5 TMEM231 TMEM268 TMT1A TRAPPC2L TRAPPC6B TVP23B UBE2E2 UBE2R2 VEGFA VMAC WDR74 YAF2 YIPF6 ZBTB4 ZDHHC17 ZFP28 ZMYM3 ZNF189 ZNF549

Column: 40478_2021_1284_MOESM2_ESM.xlsx-Table_S7-Unnamed_1
Genes (194): ADCY5 AFMID AKNA ALDH1A1 ALDH2 ANO10 APOL1 APOL4 ARG2 ARMC12 ASAP2 ASS1 ASTN2 ATP11A ATP1A3 BAG3 BEND5 BET1 BLCAP BRCA1 BRD2 BTG2 C12orf75 C1S CACNA2D2 CARMIL3 CCDC69 CCN2 CD58 CD83 CD99 CDK18 CDKN1A CEL CERCAM CGA CHGA CIB2 CLU CPVL CSRP1 CSRP2 DBI DEPP1 DUSP1 EAF2 ELMO1 ELN ENO2 ENPP2 EPHA10 EPHX1 ERN1 ERRFI1 ETNK2 EZR FAIM2 FAM114A1 FAM217B FASN FBXO31 FBXO32 FKBP10 FKBP11 FRMD3 FRMD4B G6PD GADD45B GARNL3 GBP2 GLCE GLUL GNB3 GPR158 GPR61 GPRC5B GSTM2 HIP1R HLA-B HTATIP2 HTATSF1 IDH1 IFI27 IFI44 IGSF1 IGSF8 IKBIP INPP5F INPP5J ITGA6 KCNIP2 KIF5C KLHDC8B KRABD3 KRT18 KRT8 LARGE1 LCN12 LGALSL LMO4 LY96 MDK MERTK MLF1 MYO15A NBL1 NCAPG2 NFIL3 NHERF1 NLRC5 NNAT NR3C1 NR4A1 NR5A1 OLFM1 OSBP2 OSBPL1A PCBP4 PDE2A PDE5A PDE7A PDK4 PGAP6 PLAGL1 PLEKHG5 PLOD1 PMP22 POMC POU1F1 PPP1R3D PRKCH PRL PSRC1 RALGAPA2 RAMP3 RASA4 RCAN1 RDH10 RIIAD1 RPGR RPP40 RRBP1 SEMA4G SEPTIN5 SERPINF1 SETD7 SH3KBP1 SKAP2 SLC39A8 SLC44A3 SMARCD3 SMPDL3A SORBS2 SPSB2 SRCIN1 SREBF1 SRPRB SSX2IP STAT5A STING1 STX3 SULF2 SVOP TAC4 TBC1D30 TCF7L2 TCN2 THRB THY1 TIGAR TIPARP TLE1 TM7SF2 TMEM132A TMEM178A TMEM229B TMEM63A TMT1A TNFRSF25 TRIOBP TSPAN33 TTC39C TTLL12 UBE2E2 UCK2 USP35 USP53 WIPI1 YBX3 ZBTB49 ZNF189 ZNF57 ZNF667 ZSCAN31

Column: 40478_2021_1284_MOESM2_ESM.xlsx-Table_S8-Supplementary_table_8_Expression_levels_in_TF_classes_of_the_50_genes_with_highest_expression_levels_in_PitNETS
Genes (37): B2M CGA CHGB CLU EEF1A1 GAPDH GH1 GNAS ITM2B NNAT PRL PSAP RPL10 RPL15 RPL17 RPL24 RPL3 RPL30 RPL31 RPL34 RPL35A RPL37A RPL39 RPL4 RPL41 RPL7 RPS11 RPS14 RPS23 RPS24 RPS27 RPS27A RPS3A RPS6 TMSB4X TPT1 UBB

Column: 40478_2021_1284_MOESM2_ESM.xlsx-Table_S8-Unnamed_1
Genes (49): B2M CGA CHGB CLU EEF1A1 GAPDH GH1 GNAS ITM2B MT-ATP6 MT-ATP8 MT-CO1 MT-CO2 MT-CO3 MT-CYB MT-ND1 MT-ND2 MT-ND3 MT-ND4 MT-ND4L MT-ND5 NNAT PRL PSAP RPL10 RPL15 RPL17 RPL24 RPL3 RPL30 RPL31 RPL34 RPL35A RPL37A RPL39 RPL4 RPL41 RPL7 RPS11 RPS14 RPS23 RPS24 RPS27 RPS27A RPS3A RPS6 TMSB4X TPT1 UBB

Column: 40478_2021_1284_MOESM2_ESM.xlsx-Table_S9-Unnamed_1
Genes (503): AAAS AASS ABCB9 ABHD12 ACIN1 ACP1 ACTL6A ACVR1B ACYP1 ADHFE1 ADIRF ADISSP ADPGK AGAP1 AGO4 AGTPBP1 AGTRAP AIM2 AK2 AMT ANAPC7 ANKHD1 ANKHD1-EIF4EBP3 ANKRA2 ANXA4 AP3B2 AP4S1 ARFGEF1 ARGLU1 ARHGEF7 AS3MT ASH2L ATG2B ATOSA ATP2B4 ATP5PF ATP6V0E1 ATP6V1B2 ATP9B ATR B4GALT5 BAG3 BAZ1B BCAS2 BCR BRCA1 BRD8 BRD9 BRF1 BST2 BTBD3 BTF3L4 BTN2A2 BZW2 C1orf174 C1orf50 CACNA2D2 CAMKK2 CAMLG CAPN7 CAPZA1 CARD19 CASKIN2 CATSPER2 CCAR1 CCDC59 CCDC66 CCDC91 CCNA1 CCNH CCNL1 CCT5 CCT6A CCT8 CDK5RAP1 CENATAC CEP295 CEPT1 CFC1 CGA CGRRF1 CHCHD4 CHD4 CHD8 CHGB CHPT1 CHRNB1 CHURC1 CLCN6 CLK1 CLK4 CLTCL1 CMC1 CMSS1 CNBP COMMD7 COPE COX6C COX7C COXFA4L2 CPSF7 CRBN CREG1 CRLS1 CRYZL1 CSE1L CSPP1 CSRNP2 CTDSPL CYB561 CYB5R1 CYFIP2 CZIB DAPK3 DCAF5 DDX20 DDX24 DDX27 DDX55 DHX35 DICER1 DIDO1 DIP2A DLST DMTN DNAJA1 DNAJC19 DPY19L2 DRAM2 DSTN DYNLRB1 DYRK1A DYRK4 EAPP ECPAS EED EEF1AKMT1 EFCAB7 EGLN2 EIF1B EIF3E EIF4A2 EIF6 ELAPOR1 ELMO2 ELOVL1 ELP2 EMG1 ENPP2 ERH ETHE1 EXOSC7 EXOSC8 FAABTP FAM151B FAM162A FAM216A FBXO11 FBXO21 FCHO2 FDFT1 FGFR1OP2 FKBP4 FOXJ3 FRA10AC1 FUBP1 GALC GART GDAP2 GGCT GLT8D2 GPBP1L1 GPD2 GPI GTF2E2 HACL1 HARS1 HARS2 HECTD3 HNRNPH1 HNRNPH3 HNRNPL HOOK1 HSP90AA1 HSPB1 HSPBAP1 ID2 IDH3B IFT43 IK IKZF4 ING4 INSR ITFG2 ITGB3BP JAG2 KCNC4 KHNYN KIAA1191 KIZ KLHL2 KMT2D KRR1 KRT8 LAMTOR5 LITAF LMBR1L LOC102724594 LRRC23 LRRC47 LZIC MAGOH MAP3K12 MAP4K5 MARK3 MBTPS1 MCF2L2 MCM3AP ME3 MED30 MED8 MEMO1 METTL25 MICU2 MIS18A MIX23 MNT MPC2 MPG MPHOSPH8 MRGBP MRNIP MRPL39 MRPS25 MRPS31 MTHFSD MYT1 N4BP2L2 NAA20 NAA25 NACA NADSYN1 NAF1 NAP1L1 NCAPD2 NCLN NDUFA12 NDUFV2 NEIL2 NEK9 NEMF NFIL3 NFYC NGDN NIPSNAP3B NMNAT2 NOL8 NOL9 NOP56 NOP58 NOVA2 NPHP4 NPIPA7 NPIPA9 NR2C1 NR2C2 NRDC NUDCD1 NUP107 NXF1 OFD1 OGFOD2 OMA1 OXSM OXSR1 PABPC4 PABPN1 PACS2 PAN3 PARP2 PATJ PCGF1 PCID2 PCMTD2 PCNT PDCD2L PDCD5 PDCD6IP PDE7A PDHB PDK2 PEF1 PFDN4 PGBD2 PGD PHF20 PHF20L1 PHYKPL PIAS3 PIK3CB PILRB PIP4P1 PKNOX1 PLAGL2 PLXNB1 PMS1 PNISR PNN PPIP5K1 PPP1R3E PPP4R3A PRKAG1 PRMT2 PRNP PRPF38A PRPF38B PRPF39 PSEN1 PSMA6 PSMC6 PSPC1 PTP4A3 PTTG1IP PXK RABGGTB RAD23A RAE1 RALGAPA1 RALGAPA2 RALGAPB RAN RASGRP3 RASSF5 RBIS RBM12B RBM14 RBM17 RBM19 RBM22 RBM23 RBM39 RBM5 REC8 RERE RGS2 RICTOR RMND5B RNF10 RNF114 RNF214 RNF31 RPA2 RPL21 RPL22 RPL5 RPL6 RPL7A RPS29 RRP1 RSL24D1 RSRP1 SAFB SART3 SCGB3A2 SDHA SEC31B SFPQ SFSWAP SLC20A1 SLC25A45 SLC35G2 SLC37A1 SLC39A10 SLC7A6 SLIRP SMAP2 SMIM26 SNX27 SOD1 SON SORT1 SPART SPATA2 SPATA6 SPEF2 SPEN SPIDR SREK1 SRP14 SRP54 SRRM1 SRRT SRSF10 SRSF11 SRSF4 SRSF5 SRSF6 SS18L1 STAG3 STARD3NL STK35 STRIP1 STX16 STX2 STX4 SUDS3 SULF2 SUMO3 SUPT16H SUPT20H SUSD6 SVIP SYTL4 SZT2 TAF2 TAX1BP3 TCERG1 TFCP2 THOC3 THOC6 THOC7 TM7SF3 TM9SF4 TMBIM1 TMEM183A TMEM43 TMEM50B TMEM88 TMTC1 TNFRSF21 TOP2B TPCN2 TRA2A TRAF4 TRAPPC10 TRIT1 TRMT13 TRNAU1AP TRPC1 TRPM4 TSEN2 TSPAN15 TTC28 TTLL5 TTPAL TUBE1 TUT1 TUT4 TXNDC11 TXNDC16 U2AF1 UBE2G2 UBE2V1 UBE3C UBR5 UBXN2B UGP2 UHRF2 UIMC1 UNC79 UPF3A USP15 USP16 VEZT VOPP1 VPS26C VPS29 VPS37B VRK1 WDR70 WDR75 WDR77 WIPI2 WNK1 XPO5 XRN2 YBX3 YIPF2 YIPF3 YLPM1 YTHDC1 YTHDF1 ZBTB40 ZC3H14 ZCCHC3 ZCCHC8 ZDHHC11 ZDHHC11B ZFP2 ZNF107 ZNF133 ZNF250 ZNF317 ZNF335 ZNF337 ZNF354A ZNF354B ZNF540 ZNF583 ZNF589 ZNF644 ZNF7 ZNF786

Column: 40478_2021_1284_MOESM2_ESM.xlsx-Table_S9-Unnamed_2
Genes (504): AAAS AASS ABCB9 ABHD12 ACIN1 ACP1 ACTL6A ACVR1B ACYP1 ADHFE1 ADIRF ADISSP ADPGK AGAP1 AGO4 AGTPBP1 AGTRAP AIM2 AK2 AMT ANAPC7 ANKHD1 ANKHD1-EIF4EBP3 ANKRA2 ANXA4 AP3B2 AP4S1 ARFGEF1 ARGLU1 ARHGEF7 AS3MT ASH2L ATG2B ATOSA ATP2B4 ATP5PF ATP6V0E1 ATP6V1B2 ATP9B ATR B4GALT5 BAG3 BAZ1B BCAS2 BCR BRCA1 BRD8 BRD9 BRF1 BST2 BTBD3 BTF3L4 BTN2A2 BZW2 C1orf174 C1orf50 CACNA2D2 CAMKK2 CAMLG CAPN7 CAPZA1 CARD19 CASKIN2 CATSPER2 CCAR1 CCDC59 CCDC66 CCDC91 CCNA1 CCNH CCNL1 CCT5 CCT6A CCT8 CDK5RAP1 CENATAC CEP295 CEPT1 CFC1 CGA CGRRF1 CHCHD4 CHD4 CHD8 CHGB CHPT1 CHRNB1 CHURC1 CLCN6 CLK1 CLK4 CLTCL1 CMC1 CMSS1 CNBP COMMD7 COPE COX6C COX7C COXFA4L2 CPSF7 CRBN CREG1 CRLS1 CRYZL1 CSE1L CSPP1 CSRNP2 CTDSPL CYB561 CYB5R1 CYFIP2 CZIB DAPK3 DCAF5 DDX20 DDX24 DDX27 DDX55 DHX35 DICER1 DIDO1 DIP2A DLST DMTN DNAJA1 DNAJC19 DPY19L2 DRAM2 DSTN DYNLRB1 DYRK1A DYRK4 EAPP ECPAS EED EEF1AKMT1 EFCAB7 EGLN2 EIF1B EIF3E EIF4A2 EIF6 ELAPOR1 ELMO2 ELOVL1 ELP2 EMG1 ENPP2 ERH ETHE1 EXOSC7 EXOSC8 FAABTP FAM151B FAM162A FAM216A FBXO11 FBXO21 FCHO2 FDFT1 FGFR1OP2 FKBP4 FOXJ3 FRA10AC1 FUBP1 GALC GART GDAP2 GGCT GLT8D2 GPBP1L1 GPD2 GPI GTF2E2 HACL1 HARS1 HARS2 HECTD3 HNRNPH1 HNRNPH3 HNRNPL HOOK1 HSP90AA1 HSPB1 HSPBAP1 ID2 IDH3B IFT43 IK IKZF4 ING4 INSR ITFG2 ITGB3BP JAG2 KCNC4 KHNYN KIAA1191 KIZ KLHL2 KMT2D KRR1 KRT8 LAMTOR5 LITAF LMBR1L LOC102724594 LRRC23 LRRC47 LZIC MAGOH MAP3K12 MAP4K5 MARK3 MBTPS1 MCF2L2 MCM3AP ME3 MED30 MED8 MEMO1 METTL25 MICU2 MIS18A MIX23 MNT MPC2 MPG MPHOSPH8 MRGBP MRNIP MRPL39 MRPS25 MRPS31 MT-ATP6 MTHFSD MYT1 N4BP2L2 NAA20 NAA25 NACA NADSYN1 NAF1 NAP1L1 NCAPD2 NCLN NDUFA12 NDUFV2 NEIL2 NEK9 NEMF NFIL3 NFYC NGDN NIPSNAP3B NMNAT2 NOL8 NOL9 NOP56 NOP58 NOVA2 NPHP4 NPIPA7 NPIPB3 NR2C1 NR2C2 NRDC NUDCD1 NUP107 NXF1 OFD1 OGFOD2 OMA1 OXSM OXSR1 PABPC4 PABPN1 PACS2 PAN3 PARP2 PATJ PCGF1 PCID2 PCMTD2 PCNT PDCD2L PDCD5 PDCD6IP PDE7A PDHB PDK2 PEF1 PFDN4 PGBD2 PGD PHF20 PHF20L1 PHYKPL PIAS3 PIK3CB PILRB PIP4P1 PKNOX1 PLAGL2 PLXNB1 PMS1 PNISR PNN PPIP5K1 PPP1R3E PPP4R3A PRKAG1 PRMT2 PRNP PRPF38A PRPF38B PRPF39 PSEN1 PSMA6 PSMC6 PSPC1 PTP4A3 PTTG1IP PXK RABGGTB RAD23A RAE1 RALGAPA1 RALGAPA2 RALGAPB RAN RASGRP3 RASSF5 RBIS RBM12B RBM14 RBM17 RBM19 RBM22 RBM23 RBM39 RBM5 REC8 RERE RGS2 RICTOR RMND5B RNF10 RNF114 RNF214 RNF31 RPA2 RPL21 RPL22 RPL5 RPL6 RPL7A RPS29 RRP1 RSL24D1 RSRP1 SAFB SART3 SCGB3A2 SDHA SEC31B SFPQ SFSWAP SLC20A1 SLC25A45 SLC35G2 SLC37A1 SLC39A10 SLC7A6 SLIRP SMAP2 SMIM26 SNX27 SOD1 SON SORT1 SPART SPATA2 SPATA6 SPEF2 SPEN SPIDR SREK1 SRP14 SRP54 SRRM1 SRRT SRSF10 SRSF11 SRSF4 SRSF5 SRSF6 SS18L1 STAG3 STARD3NL STK35 STRIP1 STX16 STX2 STX4 SUDS3 SULF2 SUMO3 SUPT16H SUPT20H SUSD6 SVIP SYTL4 SZT2 TAF2 TAX1BP3 TCERG1 TFCP2 THOC3 THOC6 THOC7 TM7SF3 TM9SF4 TMBIM1 TMEM183A TMEM43 TMEM50B TMEM88 TMTC1 TNFRSF21 TOP2B TPCN2 TRA2A TRAF4 TRAPPC10 TRIT1 TRMT13 TRNAU1AP TRPC1 TRPM4 TSEN2 TSPAN15 TTC28 TTLL5 TTPAL TUBE1 TUT1 TUT4 TXNDC11 TXNDC16 U2AF1 UBE2G2 UBE2V1 UBE3C UBR5 UBXN2B UGP2 UHRF2 UIMC1 UNC79 UPF3A USP15 USP16 VEZT VOPP1 VPS26C VPS29 VPS37B VRK1 WDR70 WDR75 WDR77 WIPI2 WNK1 XPO5 XRN2 YBX3 YIPF2 YIPF3 YLPM1 YTHDC1 YTHDF1 ZBTB40 ZC3H14 ZCCHC3 ZCCHC8 ZDHHC11 ZDHHC11B ZFP2 ZNF107 ZNF133 ZNF250 ZNF317 ZNF335 ZNF337 ZNF354A ZNF354B ZNF540 ZNF583 ZNF589 ZNF644 ZNF7 ZNF786

Column: 40478_2021_1284_MOESM2_ESM.xlsx-Table_10-Unnamed_1
Genes (216): ABCA4 ABR ACTN2 AFMID AHNAK2 AHRR AKR1C1 AKR1C2 ALB ALDH3A1 AMPD1 ANKRD1 ARHGAP8 ARHGDIG ASCL1 B3GALT1 BHLHE22 BMP7 BNC2 BPIFB1 C12orf42 C14orf180 C2orf72 C8orf74 CALB1 CBS CD79B CDH22 CDH9 CELSR1 CHML CHRNA2 CHRNE CLIC3 CNKSR3 COL9A3 COX7B2 CP CPA5 CPAMD8 CRH CSAG1 CSMD1 CSTL1 CXCL14 CXCL8 CYP26A1 CYP3A4 CYP4B1 DAW1 DBNDD1 DHRS7C DNAH3 EHF ELF3 ELN EPHB3 ERBB3 ESPN ETV4 EXOC6 FABP6 FAM131B FAM163B FBN3 FHAD1 FLRT1 FOLH1 FREM1 FREM2 FST FYB2 GABRA2 GAL GAPT GCGR GCSAML GDA GDF10 GDF7 GIPR GJA1 GLDC GNG3 GPR141 GPR50 GPR83 GRM7 GTSF1 HAL HCN1 HECW1 HLA-DMA HOATZ HOXB7 IGFBP6 IL22RA1 INF2 INHBE IRAG2 ISLR ITGB4 KAZN KCNG4 KCNIP1 KCNJ12 KCNQ4 KCTD19 KLHL1 KRT40 KRT7 LAD1 LCN1 LGR6 LHB LHX4 LMX1A LRRC66 MAGEA12 MAGEC1 MERTK MFAP5 MLPH MMP13 MNX1 MPPED1 MYEOV MZB1 NAA11 NBPF14 NDST4 NELL1 NFIX NGB NGFR NKD2 NOTO NTF4 NTN1 NXPH1 OR7C1 OSBPL3 PAGE3 PDE6G PDIA2 PDYN PLEK2 PLPP4 PMAIP1 PNPLA5 PODN POMC PRKX PRODH PRR15 PRRG3 PSCA PTGDS RELN RNF175 ROBO3 RPS6KA1 RSPO2 RTKN2 SARDH SCIN SCUBE1 SEMA3D SFRP5 SHISA9 SLC13A5 SLC15A1 SLC16A12 SLC39A12 SLC7A8 SLITRK3 SMOX SMTNL2 SNTG2 SORCS1 SORCS2 SOX2 SOX9 SPATA9 SPDYE3 SPP1 SSTR1 SSX3 STRC SUSD3 TAC1 TACR3 TFCP2L1 THSD7B TIPE3 TMEM132B TMPRSS3 TNFSF18 TNNC1 TNNT2 TPTE TRIM29 TRIP6 TRPC5OS TRPV4 TSHB TSPAN8 TUBA4B UCK2 UCN3 VIT VSTM2A VTN WDR86 WNT16 ZACN
